Source: Rummagene, which extracts columns of genes from supplementary tables. Genes are given as human symbols even where the study used another organism, and not in the table's order.

Genes (105): POLR2G ACP4 CCL11 CTNNB1 CSF1 EGFR METTL6 UGT1A10 GGPS1 RPE65 A4GALT CTSB MPI NEXN SOAT1 CXCR5 CYP2E1 HS3ST5 GLUD2 PLCD3 ABL1 CD28 SRD5A3 DNA2 TNF VSNL1 CAV1 IFNG CCL24 GGT7 ZDHHC15 SUV39H2 ACOT4 FCER1G CCR5 NT5C2 VEGFA CTLA4 ENPP2 SRM CA5A ZEB1 CD3D GCK ST6GALNAC4 CPT1A IL10 CHST2 PPARG MAOB ICAM1 DSE ATP6V1G1 AMD1 RPE CARS2 CCL1 IDH3B ALG13 PPCS CYP46A1 XDH CXCR2 KDM6B STAT1 PLCB2 CCL2 NAA80 PIGP CNDP1 ACSS2 CCR7 TMEM163 CXCL1 LYNX1 AACS ACO1 FADS1 PEMT ALAS1 JMJD7-PLA2G4B CYP2F1 B3GNT4 ALG14 AOX1 HS3ST3A1 CCL19 FGFR3 QDPR MBOAT2 NMNAT1 MTHFD2 IDH1 PDCD1 CCR4 GALNT4 EPHX2 CCR6 PDHB CXCR3 ENPP3 SULT1E1 ALDH1A3 GAL3ST1 ENGASE
Column: 41598_2023_49366_MOESM2_ESM.xlsx-Table_S1-Unnamed_1
Caption: patient may respond to radiotherapy. All gene sets can be found in Supplementary Table **S1**  Supplementary Tables

Genes (103): ALPP VARS2 IL1A SLC27A5 AKR1C4 CCL3 GPAM COL5A1 PDCD1LG2 CCR10 IGFBP3 GFPT2 BTBD16 RPIA PIGW B3GNT2 CCR7 B4GAT1 CXCL13 GZMB PDHB CD3E GGT1 CCL7 CYP2E1 EZH2 SRM DARS2 CSAD COX10 CXCL2 CA5B GATA3 SCEL AHCY ALDH1B1 IRF5 ICOS FAM184A AASDHPPT PAFAH1B1 ALAS2 B3GALT6 ECHS1 PMM2 FILIP1L UBE2L6 GART GLYCTK POLR2G GCK ANAPC1 NT5C2 ZEB2 CPT1C SGPP2 AZIN2 AREG PLA2G15 PCK2 CXCR3 GALNT15 LSS PAPSS1 CCL2 CX3CL1 MAOA TFF1 CCL24 ALDH3B1 PDSS1 GALK1 CCL26 PDCD1 SAR1B GLB1 HPSE UQCR10 EXT2 CYP3A5 UGT1A8 CXCL10 SMC3 PRUNE2 IL4 KRT14 ENPP3 DLST TGFB1 TECR ST6GALNAC3 CD274 PLCB1 CXCL5 MAOB B3GALT5 TP63 CCL20 DDIT4 CCL17 FEN1 PLA2G6 DOLPP1
Column: 41598_2023_49366_MOESM2_ESM.xlsx-Table_S1-Unnamed_2
Caption: patient may respond to radiotherapy. All gene sets can be found in Supplementary Table **S1**  Supplementary Tables

Genes (102): ME3 RPE PDCD1LG2 HPD PMM1 EXT1 UGT2B28 ICOSLG HPSE2 CCL3 ANAPC10 DLST RARS1 ALDH1B1 HAPLN1 NDUFA5 GLB1 CD3G GALNTL5 ITGA5 IL13 KLF2 UGT1A10 IDO2 FGD6 CXCL16 MTHFD2 CX3CL1 INPP1 BUD23 TGM1 ABAT CYP3A5 CXCL9 PLA2G2E CCL4 CCL1 TYMS CA6 ALOX5 ACADS CXCL3 ENPP1 PGK2 ST6GALNAC6 CHPF PGM2 GDF15 GFPT2 PLPP3 PRF1 GPD1 ADI1 UGT1A7 CCL22 DNMT1 POLR2H EPB41 ALPG IL1B BAAT ALDH9A1 GLYCTK CYP2J2 ECHS1 MANBA IARS2 NOTCH2 ALDH3B2 AREG ST3GAL6 FOXA1 CALR PIGM CCL26 SULT1A4 GLUD2 ENPP3 PSMD10 CXCL10 CD274 MAOA RPN1 GGT5 LIG1 GLA LIPG PDE5A GSTP1 VTCN1 AKR1C4 IRS1 HMGB1 OPTN CXCL12 HMGCS2 CACNA1A SQLE B3GNT2 AGXT2 PCK2 PANK3
Column: 41598_2023_49366_MOESM2_ESM.xlsx-Table_S1-Unnamed_3
Caption: patient may respond to radiotherapy. All gene sets can be found in Supplementary Table **S1**  Supplementary Tables

Genes (98): IDI2 ACADSB ALDH9A1 C1S GALNT6 ALDH1B1 PIGN CCL5 AHCY HAVCR2 MAOB IHH AMY2B ANAPC11 GRHPR ENPP3 CXCR4 XYLT1 UGT1A7 GSTT2 UPB1 B4GALT1 EPHX1 CD274 HSD3B2 ANXA1 CYP4A11 CPS1 ENPP1 CS PGK1 TGFB1 NEGR1 SARS1 TNFRSF9 GALE CCL4 TIMM10 FTCD ACP6 CCL3 SEMA4B CXCL11 POLR2E MAN2B1 CYP7B1 NDST3 GGT1 CA12 FBP2 UPK2 B4GALNT1 FUT9 SEPHS1 CD47 HK2 ALAS2 CYP3A4 UGT1A6 MCM2 CXCL8 GALK1 DHFR ELOVL5 AOX1 COXFA4 GPD1L IPMK MYH14 CHST1 CXCL9 DGKZ CD247 SULT1A3 CTLA4 EREG MX1 PPCDC ACADS GALC SERPINB4 IDH1 S100A8 PLA2G10 ALG14 VEGFA PDHA1 CCL17 ITGB2 EBP P4HA2 IFNA2 ALDH3A2 GLS2 PGLS GLB1 LPCAT1 EML5
Column: 41598_2023_49366_MOESM2_ESM.xlsx-Table_S1-Unnamed_4
Caption: patient may respond to radiotherapy. All gene sets can be found in Supplementary Table **S1**  Supplementary Tables

Genes (95): GBA1 CYP2J2 AASDH UGT1A8 GLS2 SLPI PLCD1 ITGB2 CYP3A5 CCL5 VARS2 PPARG GSDMC AOC2 AKR1C4 B3GNT5 SGMS2 HMGCS1 IHH TNFSF9 GSTP1 CXCL6 PGK1 ST3GAL2 GGH AGXT2 CS ACADSB PDHA1 BTLA CHSY3 CFB GLB1 GALE PDCD1 CD160 PAPSS2 BST1 MAN1B1 ALDH1L1 CCL21 MICA UGT2B28 LPGAT1 GCLC PLA2G2A CA7 PPA2 CCL22 RFK HADHA PTPN13 CCL20 ALDH3A2 PIGS ARG1 GUSB GGT1 DGKE CDH1 CD28 ABAT DNMT1 GALNT5 ELOVL6 WNT7B MCM3 CCL4 GAD1 POLR2E SNAP25 PDHA2 ENPP1 ALDH2 XYLT1 HBEGF MAOA PROM2 POLR2F ANAPC13 CYP51A1 PRPS2 UGT1A6 PFKM ITIH5 SLC16A1 ALDH1B1 B4GALT1 PLA2G3 GSTT1 EDNRB CALR PDHB IFNA1 CYP3A4
Column: 41598_2023_49366_MOESM2_ESM.xlsx-Table_S1-Unnamed_5
Caption: patient may respond to radiotherapy. All gene sets can be found in Supplementary Table **S1**  Supplementary Tables

Genes (94): TMPRSS4 PLSCR1 MTHFS XYLT2 AANAT MCM4 CACNA2D2 SLC7A5 S100A9 OCLN MAOA IDO1 VNN2 GGT1 TNFRSF14 ABAT GSTT2 VTCN1 AKR1B10 PDHA1 ACP3 PMM2 CHST11 ACADM TNFRSF9 HNRNPC PGM2 GPAM POLR2F KRT6A ARG2 FUT9 GALNT16 CD27 GSTZ1 SNAI2 HSD3B1 HSD17B4 CXCL5 DGKD ACOT2 ALDH2 SDS SEPHS2 PIGF GBGT1 MSRB3 NEU4 HPD GAD1 ACADL GMDS POF1B PCK1 BAAT ST6GALNAC5 PLA2G4A ALG3 GLUD2 ALDH1B1 PLCB3 SAMSN1 ENPP6 KRT20 TGFA METTL6 CXCL10 MICB ANAPC2 PPA2 B3GNT7 SPOCD1 CCL5 DHCR7 HYAL3 LARS1 IFNA13 UGT1A7 TGFBI TYR NNT GMPS YARS2 CCL28 MVK CXCL11 FBP2 UGT2B28 BMP7 GCH1 HAO1 GBA1 RDH8 POLR2I
Column: 41598_2023_49366_MOESM2_ESM.xlsx-Table_S1-Unnamed_6
Caption: patient may respond to radiotherapy. All gene sets can be found in Supplementary Table **S1**  Supplementary Tables

Genes (89): CCL19 ERH CYP3A4 DPYSL2 IFNA6 GALNTL6 ATP5MF CYP2C18 POSTN ANAPC4 MBOAT2 PLCB4 TNFSF9 IGBP1 TRDMT1 DCX MDH2 B4GALT1 ALDH3A1 HGD LGALS7 LARS2 DHRS3 GAD2 PDHA1 YOD1 PDHA2 CD70 VNN1 MTFMT ALAD BTLA DGKH CTSC UGT1A5 FLAD1 GSTT1 SEMA5A EHHADH PLA2G5 SPHK2 LPCAT4 COMT MPEG1 ALDH2 AOX1 DPM2 ACADM PFKFB4 PLA2G3 SCP2 LALBA AQP3 GLUD1 SULT1A1 SLC33A1 POLR2J ENPP1 CHST14 CYP27B1 PFKM ACAT2 AOC2 CX3CL1 CXCL11 ICAM1 PI3 MCM5 ADSS2 NEU2 RRM2B GOT2 ST3GAL2 PDIA3 MOXD1 UXS1 SNX31 ST3GAL1 FUT7 TBC1D1 B3GAT1 PGM2 FPGS WARS1 CA2 GNS UPP2 METTL2B VIM
Column: 41598_2023_49366_MOESM2_ESM.xlsx-Table_S1-Unnamed_7
Caption: patient may respond to radiotherapy. All gene sets can be found in Supplementary Table **S1**  Supplementary Tables

Genes (90): PMM1 VSIR GATM ALDH1B1 GGT6 AKR1D1 AOC2 SPR PGM2 CYP1A2 IFNA21 HPRT1 PSIP1 PDHA2 SULT2B1 UGDH NEU2 CRYL1 AKR1C3 XDH METTL6 SCNN1G ST3GAL5 ANAPC5 CYP2C18 TWIST1 UPK1A MBOAT1 FGF7 NDST1 GSTZ1 ACADM ADSL TYR POLE3 BUD23 CEACAM6 PLA2G12B HEMK1 UGT1A6 ACSL3 PLA2G4E MDH1 UGT1A5 VARS1 COL17A1 CPS1 CCL21 PIGQ PFKL AARS1 YOD1 MCM6 MBOAT7 SMS GSTP1 MGAT5 DNMT3A CD38 COL1A1 SRPX ACAT2 B4GALT3 SCN5A GALNT13 DAD1 FUT2 NEU1 CXCL16 CX3CL1 TNFRSF4 DHCR24 PANK1 MIOX HSPA1A ALDH2 PFKM ACAT1 TRAK1 GLS NDUFS7 AMT FCGR2A ELOVL2 FUT6 B3GAT1 SFN PLOD2 HYAL4 WARS1
Column: 41598_2023_49366_MOESM2_ESM.xlsx-Table_S1-Unnamed_8
Caption: patient may respond to radiotherapy. All gene sets can be found in Supplementary Table **S1**  Supplementary Tables

Genes (89): ST18 TNFSF4 VSNL1 FDPS MGAM SDS TPI1 DNMT3B GGT6 PFKL LDHC ALDH1B1 JMJD7-PLA2G4B FUT1 ACOX2 CDO1 CDA UGDH IDO1 GCNT3 PDHA2 BCAT1 GLUD1 AMDHD2 CXCL11 ANAPC7 CYP3A4 DGKA PLPP3 FILIP1L MTMR6 ST3GAL1 BTBD19 HSD17B10 PGD SUOX IFIT5 HYAL1 CX3CL1 POLR2I LAG3 TRAM2 ASL MTHFD2L GK ADH1B IFNA4 CHSY1 SLC1A5 GLCE GSTT2 TYMS PLIN5 BAMBI MT-CYB ACAT2 FUT5 PLOD1 MIOX ERBB3 PIGH CHAT ALOX15 TALDO1 CYP2C18 SPRR2A FARSA C1D ALDH2 MTMR7 ALPL ALDH3A1 NT5M PTGIS FUCA1 HAL FADS1 PLA2G4B RPN2 MCM7 CYP4A11 PANK4 HSD17B7 SNAI1 ST3GAL2 CPOX CA3 LAIR1 HSPA1B
Column: 41598_2023_49366_MOESM2_ESM.xlsx-Table_S1-Unnamed_9
Caption: patient may respond to radiotherapy. All gene sets can be found in Supplementary Table **S1**  Supplementary Tables

Genes (90): L1CAM GYS1 DHFR GALNT10 PDSS2 UGDH GSTT1 UPB1 UGT2A1 TNFSF14 CA4 HEXB LCMT2 ATM PLA2G4E SERPINB2 FUCA2 COMT ALOX12B GLS CHST11 TXNRD1 TMLHE TPI1 ALDH7A1 HAVCR1 KRT19 NADSYN1 BPNT1 PTS HSPA2 ATP6V0B TSPAN8 BLVRA ACSS1 ATP6V0A1 ADO FADS2 PGP FH ST3GAL1 PTGFR HSD3B7 HARS1 B4GALT2 CAVIN1 POLR2J DGAT2 TKT MCEE CXCL13 LDHC BCAT2 M6PR LPCAT1 AQP3 MTMR6 CKMT1A HAGH MGAM ACAT2 PLCE1 FUT4 SYDE1 INPP5A HYAL2 HS3ST3B1 CYBB HNMT CYP2D6 CHPT1 IDO1 MSMO1 PLA2G2F GSTO1 ACAT1 AOC3 IFNA8 RGS7 PCNA CD27 CYP7A1 STT3A PIGO HIBCH GUSB GNPDA2 ADH1C CAT NEU1
Column: 41598_2023_49366_MOESM2_ESM.xlsx-Table_S1-Unnamed_10
Caption: patient may respond to radiotherapy. All gene sets can be found in Supplementary Table **S1**  Supplementary Tables

Genes (87): CD70 AGA CYP27A1 PHPT1 MSN HS2ST1 ST6GALNAC1 ACAT2 EPCAM FDFT1 IMPDH1 ATP6V1G2 HINT1 IFNA5 PAPSS1 FUT3 ADH1B GYS2 FADS2 GNMT P4HA2 ACOX3 DPYS CSTA MAP3K5 LYLDT1 B4GALT4 POLA1 FGF7 ALPI MGAT3 GSTA5 MTHFD1L SHMT1 CHST13 AKR1C3 CYP11A1 CD40 IDO2 JMJD7-PLA2G4B SARS2 FBP1 PIGG ADH4 HAVCR2 CYP4F2 PAH ASL UGT2A1 GUSB IL4I1 ACER2 SCNN1B SPAM1 LRP1 HEXB POLE3 GLS2 ALDH2 DDC ALOX5AP GPT NAGA OXCT1 TFRC HK2 SDHD UGT2B28 PMVK INSM1 ATR GK2 INPP5B ABAT HSPA8 GMDS ACADVL HADHA CHPF2 NUDT12 NME6 AOC3 EHMT2 PTDSS1 AGPS IARS1 SAA1
Column: 41598_2023_49366_MOESM2_ESM.xlsx-Table_S1-Unnamed_11
Caption: patient may respond to radiotherapy. All gene sets can be found in Supplementary Table **S1**  Supplementary Tables

Genes (82): CD40LG GALNT9 PFKFB3 AMACR PLA2G6 SPARC UGCG TH MTMR1 HSPA4 ACAT2 FMO4 IFI44L GLA HADH IL4I1 PIGZ IFNA7 CHST15 IMPDH2 MGST2 ALDH9A1 ACOX3 PECR DHDDS DDIT3 PDLIM2 HGSNAT AKR1C3 FGFBP1 DAD1 CYP4B1 BUD23 RARS2 ADSS2 CHST4 ATP6V0B EHHADH SHMT1 DYNLL1 HS6ST2 INPP4A ACAT1 ST8SIA1 GOT1 MAN2C1 SULT1A2 HK1 SLC4A8 BUB1 C1S ALDH6A1 GSTZ1 UXS1 NT5C1B FUT2 LGALS9 BHMT FABP4 TNFRSF14 ACY3 MTHFD1L PAPSS2 CYP2C18 SPRR2D SMS MTHFD1 POLA2 ADH1B TKTL2 ADH5 ACAA2 POLR1D UGT1A9 SC5D GLUL HK2 BLVRB OGDH COASY ACHE ARG1
Column: 41598_2023_49366_MOESM2_ESM.xlsx-Table_S1-Unnamed_12
Caption: patient may respond to radiotherapy. All gene sets can be found in Supplementary Table **S1**  Supplementary Tables

Genes (84): CALU IFNA14 TNFSF14 HSPA14 MAN2B2 ALDH7A1 BUB1B PRDX6 HLA-A ALDH1A3 DPYD PRPS2 RHOJ LDHB GPT B3GALNT1 FCSK SAV1 UGT1A5 KMT5A PLA2G2C RAN CYP7A1 HNMT ALDH2 HK2 GPX2 DEGS2 UGT1A7 CYP2C18 FUT1 GCAT CA8 ARG2 MGAT2 PNPT1 ACSS1 MVD IFIT3 CAMK2B ACAA2 NARS1 GALNT7 TMEM97 HK3 ALDH3A2 DCXR SDHB BDH1 MTHFD1 HOXD11 GNPNAT1 PGD B4GALT7 HAO2 SCD5 HSD11B2 PTGES2 ATP5PO ADH1C CKB DGAT2 ACP1 PLA2G2E PLA2G3 CES2 TRMT11 DHRS2 ACAT1 B3GALT4 GPAA1 GALNS IL4I1 PAFAH1B3 POLD1 TIMD4 CHST12 INPPL1 ST3GAL3 B3GAT3 LIPA LAP3 NT5C3A SPRR1B
Column: 41598_2023_49366_MOESM2_ESM.xlsx-Table_S1-Unnamed_13
Caption: patient may respond to radiotherapy. All gene sets can be found in Supplementary Table **S1**  Supplementary Tables

Genes (83): DGAT2 B2M ADH4 GSTZ1 KRT6C TLR2 RPEL1 CEL PLA2G2E SULT1E1 ACP2 IDH3A DSG3 IFNA16 UGT1A9 LDHC UCKL1 GFPT1 TAGLN HADH ADSL ASCL1 GCNT4 MT-CO2 UROS MGST1 FUT8 MTR PLA2G10 DGKZ NOS1 GAD1 MGST2 RPS15A DPYSL2 HSPA5 ADH1B PLA2G2D RBKS NMRK1 TAT HMGCR SYNJ2 ARSA PANK2 CHST7 HS3ST1 BUB3 NANS LDHB IDUA CA14 GALT CD40 CYP8B1 CYB5A PIGU ADH1C ST8SIA5 B4GAT1 SCD PFKFB2 ADH1A METTL2B MARS2 ALG12 ENOPH1 PHGDH AFMID NOS3 ACADM HEXA HK1 AHNAK2 HADHA POLD2 POLR2K CD244 NEU3 LARS2 AGK IFRD1 ALOX15B
Column: 41598_2023_49366_MOESM2_ESM.xlsx-Table_S1-Unnamed_14
Caption: patient may respond to radiotherapy. All gene sets can be found in Supplementary Table **S1**  Supplementary Tables

Genes (84): HK1 SETMAR B3GALT6 HSD11B1 OASL ATIC PPARG BHMT CAD DHDH SDHC HSPA6 CTSB CD48 LDHD FARSB UST UGDH GLUD1 CD40LG MIF HSD17B2 HEXB SPHK1 BCO1 PLA2G3 ALDH7A1 CCNA1 IFNA10 DDC CHST6 KRT20 PIP4K2B UGT2B11 ECHS1 NOS2 BCAT1 PGAP1 HADHB UPB1 RTN1 HYI KRT1 MGST3 NME6 CYP39A1 HCCS PLOD2 GCNT2 PSMB1 ETNK1 TM7SF2 HACD1 NT5C1A GPT2 ALDH3B1 POLD3 OGDH MT-CO1 FILIP1 ACSM1 GALNT11 ACP5 TUSC3 MTMR1 HS3ST3B1 HEXA DHODH MCEE TAP1 ALDOA KCNQ1 TKFC KRT5 IDI1 DMGDH ALOX15 PLA2G10 G6PC2 PLA2G2A SCLY CYP2S1 ADH5 GBA3
Column: 41598_2023_49366_MOESM2_ESM.xlsx-Table_S1-Unnamed_15
Caption: patient may respond to radiotherapy. All gene sets can be found in Supplementary Table **S1**  Supplementary Tables

Genes (80): S100A7 GCNT1 RDH10 CHST13 POLD4 CH25H AGPAT3 GLA AHCYL1 DDO GOT2 IRS1 HMGCL QPRT PIGT SNCG GUSB DSG3 ALDOC TUBA4A TNFRSF18 IL15 BCAT2 UGT2B11 POLR1D PLCD3 SCN3A HS3ST2 PALLD SHMT2 HAGHL SLC9A2 KRT7 ACAA1 GSTA3 AARS2 OGDH POLD3 DGKE CCNA2 HSD17B2 SGSH COX6A1 BIRC5 MTHFR ACO2 TPH1 HSPA9 ATP6AP1 UGT2A1 HEXA TPMT NAA80 ADH7 PLA2G4A HADHA ADH1C ALDH9A1 PFKFB1 HADHB NOS3 MTMR2 GSTO1 PLA2G12A CYB5R3 CYP1B1 MAN1C1 CA9 B3GNT3 NSDHL IDH2 TIGIT NOS1 IFNA17 ALDH3B2 JMJD7-PLA2G4B SGPL1 ALDH7A1 PAFAH2 HK3
Column: 41598_2023_49366_MOESM2_ESM.xlsx-Table_S1-Unnamed_16
Caption: patient may respond to radiotherapy. All gene sets can be found in Supplementary Table **S1**  Supplementary Tables

Genes (73): PSAT1 HS6ST1 GGT7 ADH4 DAAM1 ALDH3A2 AOC3 SRR POLR2L ACSS1 KRT6B TOP2B CD40LG TGFB1 GOT2 CSGALNACT2 DBT NOX1 CYP4A22 UGT2B10 ADH1A GALNT8 PLA2G2A DPM2 CDO1 GUSB IL4I1 YARS1 DBH NEU3 PLA2G6 ALDH9A1 IDH1 HEXB CYP26A1 NECTIN3 NAMPT PNPT1 MDM2 AKR1B10 GSTM1 POLE PIKFYVE SOAT2 TNFSF18 HSD17B2 AWAT2 TREH CYP3A43 CA1 ALDOB CLCA2 ADAM22 UGP2 GANC HSD17B3 CCNB1 HADHA LRRN4CL PIGK HSBP1 NAT1 SHMT2 DGKD ADSS1 ANXA6 B3GALT5 ACOX1 HSPA13 GFPT1 GSTA1 XAF1 COX8C
Column: 41598_2023_49366_MOESM2_ESM.xlsx-Table_S1-Unnamed_17
Caption: patient may respond to radiotherapy. All gene sets can be found in Supplementary Table **S1**  Supplementary Tables

Genes (72): NARS2 ECHS1 GSTA5 BBOX1 AMY1A GLUL APIP ACADL LCT DPM1 TMEM97 GPX7 H6PD IL10 GALNT14 NAGLU HS3ST3A1 UGT2B11 PCCB CORO1A NME1-NME2 ALDH1L1 ADH6 MT-CO3 AGPAT4 PIGY SP110 TNFRSF25 PGAM2 FPGT ABO PLA2G5 POLR2K ACOT1 CES5A GLS DSC2 STOM ACO1 CYP21A2 PLA2G4A PLA2G4E PLA2G2E LDHB B3GAT2 SERP1 CYB5A NT5C PCYT1A SMPD4 GGT5 IMPA1 XYLB UGT2B7 FCSK LAG3 ADH5 HADHA ADH7 POLE2 DDC ACY3 FTMT LGALS7 CD40 CCNB2 ALDH3A2 MAGEA4 DPYS PSAT1 OTULINL HOXD10
Column: 41598_2023_49366_MOESM2_ESM.xlsx-Table_S1-Unnamed_18
Caption: patient may respond to radiotherapy. All gene sets can be found in Supplementary Table **S1**  Supplementary Tables

Genes (72): CSGALNACT1 PLA2G5 POLA2 PIGL CCL28 AASS MMP2 DPYD GARS1 GAD1 CYP4F12 IL20RB GOT1 ADH6 SPRR2B CYP2A13 METTL2B MAT2B HIBCH B4GALT3 BDH1 ALDH9A1 GSTA4 AFMID HSPA8 LDHA COX5B TP53 GSTO1 HSD17B1 KHK DGKH AMT NMNAT3 IFI35 ACYP2 GALK2 UGT2B10 SGMS1 ALDH6A1 NDST2 NTAN1 PLA2G10 RBPMS CCNB3 NT5C CYP2C9 UGT1A9 AMY1B HEXA SLC2A3 GANAB UGT2B4 B3GNT6 ADH5 MGST2 ACOT7 RPEL1 NANP SMAD3 EIF2S1 BHMT POLE3 AKR1B1 P4HA1 PLA2G12B HEMK1 PDE11A TNFSF15 IMPA2 PLA2G1B ACLY
Column: 41598_2023_49366_MOESM2_ESM.xlsx-Table_S1-Unnamed_19
Caption: patient may respond to radiotherapy. All gene sets can be found in Supplementary Table **S1**  Supplementary Tables

Genes (70): PIP5K1A ID4 ACER3 GAD1 AMY1C LDHAL6B HSPA12A FBP1 CYP1A1 CHST3 MGST1 GLDC ACSL6 LGALS1 KRT6A HMGCL PRPS1L1 AKR1B1 ME1 TNFRSF8 HMGB1 CAVIN1 RHCG PLA2G4B G6PC1 ECHS1 MAT1A AWAT2 ADH1B PNLIPRP2 NCF2 UPRT PIGV POFUT4 MMAB ASRGL1 CYB5R1 PLA2G12B MLYCD IARS2 CYP19A1 POLE4 B4GALT2 HMGCS2 GAD2 MST1R COX4I1 NDST4 ACOX1 PGAM1 IDS C1GALT1 LCMT2 ALG1 ADH1A EHHADH CAPZA2 POLD3 PNP GPX6 CXCL12 UGT2A3 AOC1 MDH2 PLA2G2A HAL SEMA5A JMJD7-PLA2G4B CCND1 MTHFD2
Column: 41598_2023_49366_MOESM2_ESM.xlsx-Table_S1-Unnamed_20
Caption: patient may respond to radiotherapy. All gene sets can be found in Supplementary Table **S1**  Supplementary Tables

Genes (68): CHPT1 GSTM4 HADHA FMO1 TNFSF8 HSD17B12 LIPE PRIM1 TCN1 PLA2G4A CHST12 PRPS1 FADS2 ALDH9A1 TAT UGT2B7 UGP2 MTMR2 FPGT CERK KRT20 SIM2 CANT1 GALNT18 PLA2G2F BGN MGAT4A DLD CYP1A2 GLG1 UROC1 CCND2 LCMT1 GOT2 ALDH3A2 IVD KRT6B SLC1A2 ARSB PIP5K1B AMY2A NMNAT2 PLA2G4B UGT1A4 ASNS GSTA5 CYP17A1 CCL2 ST3GAL4 TLR1 KARS1 PCCA ATP6V0A4 ALDH7A1 ADH1B AHNAK2 COX7A2L ADH1A PNLIPRP1 CYP26C1 POLR2L ALDH1A3 HS6ST3 FCGR2C ACYP1 PIGB HSPA12B FECH
Column: 41598_2023_49366_MOESM2_ESM.xlsx-Table_S1-Unnamed_21
Caption: patient may respond to radiotherapy. All gene sets can be found in Supplementary Table **S1**  Supplementary Tables

Genes (68): BCKDHB ALDH7A1 HAVCR1 SFN HMOX1 CYP2C19 CBS CXCL8 CYP1B1 B4GALT7 ALG10B DERA MYCL PNLIP CYP11B2 AHCYL1 GAMT PLA2G5 GGCT MDH1 ALDOC LAP3 SMS MAP6 PDE1A GALNT12 NT5E CYP3A5 MBOAT1 FMO2 CCND3 WARS2 B4GALT4 CA13 UGT2B4 HK2 AK1 HACD2 UGT2B11 B3GAT3 ACSM3 IFITM2 VLDLR HEXB PLA2G7 PLA2G2C AGXT ATP12A PIGX PSMA5 SMPD2 ADH1C NME4 CEBPB SPRR2F ISYNA1 PGM1 ALDH9A1 MECOM GULP1 HSP90AA1 PRIM2 UGT1A1 TLR2 TRMT11 MGST2 ALDH3A2 CYP3A7
Column: 41598_2023_49366_MOESM2_ESM.xlsx-Table_S1-Unnamed_22
Caption: patient may respond to radiotherapy. All gene sets can be found in Supplementary Table **S1**  Supplementary Tables

Genes (64): G6PD UGT2B17 NADK HSP90AB1 AKR1B1 ALDH3A2 ASMT ADH4 UGT2A3 PSMA2 UGT1A1 ENPP7 GLUL LDHAL6B HEXA HK3 INPP5J HMOX2 STT3B TARS3 FGFBP1 GAD2 RFC1 RSAD2 PLA2G2D AGMAT WARS1 PIGA B3GAT2 PSPH CTH AHCYL2 NME1 CYP2C8 ALDH3B1 LDLR NRXN1 MGST1 TLR3 DGAT1 GALNT2 CYP11B1 KMT5B SERPINB3 NME1-NME2 MSX2 DLAT VIM UPK1A MTAP CCNE1 CTSE TIMD4 AOC1 PLA2G6 ACAD8 ST3GAL3 ALDH7A1 PLA2G2F PTGS2 GSTM3 MGST3 PYGB MT-ATP6
Column: 41598_2023_49366_MOESM2_ESM.xlsx-Table_S1-Unnamed_23
Caption: patient may respond to radiotherapy. All gene sets can be found in Supplementary Table **S1**  Supplementary Tables

Genes (60): INPP5K ME2 OGDHL LDHAL6B THBS4 MEIS1 HK2 LARS1 TTLL7 PYGM CYP2B6 GPLD1 TLR4 CTH GALNT3 HSP90B1 UGT1A4 SLAMF7 RFC2 ECHS1 AK2 DEGS1 HSD17B6 HOXD1 CYP2C9 AGXT MT-ATP8 CCNE2 GLYCTK B3GALT2 COL6A3 ACSM4 NNMT GSTM2 MAT2B ADH4 MAN1A2 SCD UGT2B11 PGM1 UGT1A3 FMO3 PLA2G12B MGST3 B4GALT2 HK1 TOX3 GOT1 IFI44 PLA2G2E SUV39H1 SUCLG1 UBE2D2 PLPP1 EXTL1 NIT2 KRT16 ALDH7A1 KLF5 NME2
Column: 41598_2023_49366_MOESM2_ESM.xlsx-Table_S1-Unnamed_24
Caption: patient may respond to radiotherapy. All gene sets can be found in Supplementary Table **S1**  Supplementary Tables

Genes (58): TGFBI UGT1A10 PC LDHA PYCR1 LPL PLCH2 B3GALT1 NME3 GOT1 P4HA1 VBP1 RNF128 MAT2A SGPP1 SARDH HK1 SYNJ1 ALDH9A1 PLA2G10 TKTL1 GALNT17 ADH5 UGT2A3 CCNH RFC3 HMGCS2 AK4 PLA2G12A PPOX MLYCD ALG10 SMAD6 GSTA3 FTCD SLAMF6 PKLR UGT2B17 EXTL2 ASH1L PIGC SERPINB3 ALDOA ALDH3B2 PLPP2 PYGL ATP5PD HSD17B7 GSTM5 DLD CNKSR2 UGT2B15 TLR5 PTGS1 IFNA2 PELO VARS1 GAA
Column: 41598_2023_49366_MOESM2_ESM.xlsx-Table_S1-Unnamed_25
Caption: patient may respond to radiotherapy. All gene sets can be found in Supplementary Table **S1**  Supplementary Tables

Paper: PMC10716140 (part 1 of 2)
